Gene lists read by software from the paper's tables and supplementary files (Rummagene). Names were converted to human gene symbols, whatever the organism studied; row order is not kept.

Genes (123): ABCB11, ACSS3, AKAP13, APH1A, ARHGEF2, ASXL1, ASXL2, ATM, BCLAF1, BCOR, BCORL1, BOC, BRAF, BRPF1, CANX, CBL, CBLB, CCND3, CDKN2A, CDKN2B, CEBPA, CHEK2, CSF3R, CTCF, CUL3, CUX1, CUX2, DAAM2, DAXX, DDX1, DDX41, DIS3, DNM2, DNMT3A, DOK2, DSCAM, EED, EGR1, ERCC2, ETV6, EZH2, FBXW7, FLT3, FOXP1, FZD1, GATA1, GATA2, GATAD2B, GBP4, GDF5, GLI1, HJURP, HRAS, IDH1, IDH2, IKZF1, ITGAX, JAK1, JAK2, JAK3, JARID2, KDM6A, KIT, KMT2A, KRAS, LRRC56, LTC4S, MAML1, MAP2K1, MAP2K2, MPL, MSR1, MYBL2, NCOA7, NCSTN, NF1, NMNAT2, NOTCH1, NOTCH2, NPM1, NRAS, NSD1, NUMA1, PBRM1, PDS5B, PHF6, PTPN11, RAD21, RB1, RET, RUNX1, RXFP4, SETBP1, SF3A1, SF3B1, SH2B2, SH2B3, SHKBP1, SMC1A, SMC3, SPI1, SPTBN4, SRSF2, SSRP1, STAG1, STAG2, STAT3, SUZ12, TEK, TERT, TET2, TET3, TLE4, TMED1, TP53, TP73, TYK2, U2AF1, WAC, WT1, XRCC1, XRCC3, ZRSR2
Column: ncomms12475-s2.xlsx-all_variants-Unnamed_1
Caption: Supplementary Data 1list of all variants detected at diagnosis with the targeted resequencing-panel

Genes (116): ABCB11, ACSS3, AKAP13, APH1A, ARHGEF2, ASXL1, ASXL2, ATM, BCLAF1, BCOR, BCORL1, BOC, BRAF, BRPF1, CANX, CBL, CBLB, CCND3, CEBPA, CHEK2, CSF3R, CTCF, CUL3, CUX1, CUX2, DAAM2, DAXX, DDX1, DDX41, DIS3, DNM2, DNMT3A, DOK2, DSCAM, EED, EGR1, ERCC2, ETV6, EZH2, FBXW7, FLT3, FOXP1, FZD1, GATA2, GATAD2B, GBP4, GDF5, GLI1, HJURP, HRAS, IDH1, IDH2, IKZF1, ITGAX, JAK1, JAK2, JAK3, JARID2, KDM6A, KIT, KMT2A, KRAS, LRRC56, LTC4S, MAML1, MAP2K1, MAP2K2, MPL, MSR1, MYBL2, NCOA7, NCSTN, NF1, NMNAT2, NOTCH1, NOTCH2, NPM1, NRAS, NSD1, NUMA1, PBRM1, PDS5B, PTPN11, RAD21, RB1, RET, RUNX1, RXFP4, SETBP1, SF3A1, SF3B1, SH2B2, SH2B3, SHKBP1, SMC1A, SMC3, SPI1, SRSF2, SSRP1, STAG1, STAG2, STAT3, TEK, TERT, TET2, TET3, TLE4, TP53, TP73, TYK2, U2AF1, WAC, WT1, XRCC1, XRCC3, ZRSR2
Column: ncomms12475-s3.xlsx-all_variants-Unnamed_1
Caption: Supplementary Data 2list of all variants detected at relapse with the targeted resequencing-panel

Paper: PMC4992157
